Paper: PMC5251237
Gene lists read by software from the paper's tables and supplementary files (Rummagene). Names were converted to human gene symbols, whatever the organism studied; row order is not kept.

Column: 12943_2017_Article_581.nxml--mRNAs
Caption: We used RNA transcriptome sequencing to identify genes that were differentially expressed between LINC0015**2**  Differentially expressed mRNAs in SPCA1 cells transfected with si-linc00152 compared with SPCA1 cells as determined by microarrayGPC6FGF7ASTN1LAMP3EYA1RIC3GPR85RGSL1GPX3GPR3FLGA2MPSG1OLR1RNF175GPM7BLCAPACSL3WDR36
Genes (17): ACSL5, CLDN1, CTSL, DUSP6, GADD45G, GPX7, HTR6, LMOD2, NT5E, NWD2, PAGE2, PCSK1, SHC4, SPRY4, TNFRSF10B, TTBK2, VDR

Column: 12943_2017_Article_581.nxml--mRNAs_1
Genes (18): A2M, ACSL3, ASTN1, BLCAP, EYA1, FGF7, FLG, GPC6, GPR3, GPR85, GPX3, LAMP3, OLR1, PSG1, RGSL1, RIC3, RNF175, WDR36

Column: 12943_2017_581_MOESM4_ESM.xls-s2_VS_s1_fc2-GeneSymbol
Genes (1112): A2M, AADAC, ABCA13, ABCA6, ABCB10, ABCB9, ABCC2, ABCC8, ABHD1, ABHD2, ABLIM1, ABLIM3, ACE2, ACP5, ACSL3, ACSL5, ACSM2A, ACSM3, ACTA1, ACVR2B, ACVRL1, ADAM10, ADAMDEC1, ADAMTS10, ADAMTS14, ADAMTS2, ADAMTS4, ADAP2, ADGRD1, ADGRF1, ADGRG4, ADGRG6, ADH1B, ADH6, ADRA1B, ADRB2, AFF3, AGPS, AGT, AHSG, AIM2, AK4, AKR1B10, ALAS2, ALDH1L2, ALDH5A1, ALDH7A1, ALPG, ALPI, ALPL, ALPP, AMBP, AMIGO2, AMZ1, ANGPT1, ANGPTL4, ANKDD1A, ANKEF1, ANKMY1, ANKRD2, ANKRD42, ANKRD46, ANKS6, ANO2, ANPEP, ANTXR2, ANXA10, AOC3, AP3M1, APH1B, AQP3, AQP5, AREG, ARFGAP2, ARHGAP24, ARHGAP28, ARHGAP44, ARHGEF11, ARHGEF12, ARHGEF28, ARHGEF7, ARL14, ARNT2, ARV1, ASB11, ASPG, ASPH, ASPHD2, ASS1, ASTN1, ATG5, ATPAF1, AXDND1, AXIN2, BACE2, BACH1, BBS7, BBS9, BEST1, BHLHE41, BICD2, BIRC3, BLCAP, BMF, BMP10, BMP15, BMP2, BMP4, BMP5, BNC2, BPIFA1, BTBD3, BTBD8, BTNL9, BTRC, C10orf90, C11orf24, C11orf87, C14orf119, C17orf67, C1orf105, C1orf162, C1orf174, C1orf21, C2, C22orf23, C2orf81, C4orf36, C4orf46, C8B, C8orf34, CA13, CAB39L, CABP7, CACNA2D3, CACNG6, CACNG7, CALHM4, CAMK2D, CAMKV, CAMLG, CAND1, CAPN13, CAPN15, CAPN8, CARF, CASP14, CASTOR2, CATSPER4, CCDC30, CCDC68, CCDC71L, CCDC87, CCDC88C, CCK, CCND2, CCNE2, CD22, CD274, CD300LG, CD44, CD47, CD86, CDC42EP1, CDC42SE1, CDC42SE2, CDH16, CDH3, CDK17, CDKL4, CDKN2B, CEACAM1, CEBPA, CEMIP2, CEP128, CERK, CFAP206, CFAP57, CFH, CFL2, CGA, CHRDL1, CKAP4, CLDN1, CLDN2, CLEC2B, CLEC4M, CLSTN2, CMKLR1, CMTR2, CMYA5, CNGB1, CNR2, CNTNAP2, COG3, COL17A1, COL4A6, COL5A2, COL6A1, COLQ, COMMD6, COPG1, COX11, COX7B, CPB1, CPSF6, CPVL, CR1, CRISPLD2, CRYBG2, CSF2, CSPG5, CTDSP2, CTSL, CTSS, CUL3, CUX1, CXCL1, CXCL12, CXCL14, CXCL2, CXCL3, CXCL8, CXCR2, CXCR4, CYFIP2, CYP24A1, CYP26A1, CYP27B1, CYP2E1, CYP2U1, CYP3A5, DAAM1, DACT2, DCBLD2, DDC, DEFA6, DENND2C, DICER1, DIXDC1, DKK3, DLC1, DLGAP2, DNAH5, DNAI1, DNAJB9, DNAJC21, DNAJC22, DNER, DNMBP, DNMT3L, DOCK8, DOLPP1, DOP1A, DPY19L3, DPY19L4, DRAXIN, DRC10, DRC3, DRD3, DSG4, DSPP, DST, DSTN, DTD1, DTX4, DUSP10, DUSP19, DUSP3, DUSP4, DUSP6, DYNC1I2, DYRK1A, DZIP1L, ECEL1, ECM1, ECPAS, EDA, EDDM3A, EDN2, EFCAB14, EFEMP2, EFHC2, EFS, EHF, EIF1AX, EIF3H, EIF4E, EIF4E3, EIF5A2, ELAPOR1, ELF4, ELMO1, ELOC, ELOVL3, ELP2, EMILIN2, ENAH, ENPP1, ENTPD5, ENTPD8, EPB41L5, EPDR1, EPG5, EPHA1, EPM2A, EPSTI1, EREG, ERVMER34-1, ETNPPL, ETV1, ETV4, ETV5, EVI2B, EXT1, EYA1, F11, FAM107A, FAM135A, FAM135B, FAM13A, FAM193B, FAM204A, FAM221B, FAM3C, FANCC, FANCI, FANK1, FBXL4, FBXO25, FBXO27, FBXO36, FBXO40, FCMR, FCRL4, FCRL5, FDXACB1, FEM1A, FEM1B, FERMT1, FGF7, FITM2, FLG, FMNL3, FMOD, FNDC11, FOSL1, FPGT, FSCB, FSD1L, FST, FXYD3, FXYD4, FYB1, FYB2, FZD4, G6PC2, GABRG3, GABRR3, GADD45G, GALNT2, GAP43, GARIN1A, GARIN2, GAS7, GBP5, GBX1, GCH1, GCNT3, GCNT4, GDNF, GEMIN6, GIT2, GJB2, GLDC, GLG1, GLIPR1, GLIS3, GLS, GNAQ, GPATCH2, GPC6, GPD1, GPR137B, GPR137C, GPR19, GPR3, GPR68, GPR83, GPR85, GPR87, GPSM1, GPX3, GPX7, GRM7, GSPT1, GTF3C1, GUCA1A, GUCA1B, GXYLT1, GXYLT2, GYPA, H1-8, H2AZ2, H4C7, HADH, HAUS3, HAVCR2, HDAC9, HEATR1, HEATR4, HHLA2, HIF1AN, HLX, HMGA2, HMGB1, HMGCS2, HNF4A, HNRNPA0, HNRNPA3, HNRNPLL, HOGA1, HOOK1, HOXB7, HOXB8, HPGD, HRH1, HRH3, HS3ST4, HSD3B1, HSPA4, HSPB3, HSPB9, HTR6, ICAM4, ID2, IDS, IER3, IFFO1, IFI44, IFIT2, IGSF9B, IHO1, IL13RA2, IL1A, IL1B, IL1RAPL1, IL24, IL2RG, IL33R, IL36B, IL36R, IL38, IL4I1, IL7R, INHBA, INPP4B, INSL4, INTU, IQCH, IQUB, IRAK1, IRAK2, IRS1, IRX1, ISM2, ITGA2, ITGA5, ITGAD, ITGAX, ITGB3, ITGB6, ITGB8, ITIH1, ITIH6, JHY, JPH2, JUNB, KANK4, KCNA1, KCNA6, KCNAB3, KCND3, KCNE2, KCNE3, KCNG1, KCNG2, KCNH7, KCNJ10, KCNJ6, KCNMB3, KIAA1755, KIF3B, KIF9, KLB, KLF3, KLF6, KLF7, KLHDC1, KLHDC10, KLHDC7B, KLHL15, KLHL20, KLHL36, KLK11, KLK3, KLRF1, KMO, KPNB1, KRT13, KRT15, KRT77, KRT83, KRTAP3-2, LAMA4, LAMC2, LAMP3, LCE3A, LDLRAD1, LILRA1, LILRB2, LIN7A, LMNB2, LMO1, LMO2, LMOD2, LMTK1, LOXHD1, LRATD2, LRIG1, LRPAP1, LRPPRC, LRRC2, LRRC73, LRRIQ3, LRRK2, LTB, LURAP1L, LUZP2, LVRN, LY86, LY96, LYPD3, LYRM7, LZTFL1, LZTS1, MAGEB1, MAGEC1, MAGOHB, MALL, MAML2, MAP2K6, MAP9, MAPK4, MAPKAPK2, MAPRE2, MBNL3, MBOAT2, MC1R, MCL1, MCM9, MCTP1, MDH1B, MEAK7, MEI1, MEIS3, METTL9, MFAP3, MGA, MGAT4A, MIA3, MICAL2, MIGA1, MKNK2, MMP1, MMP19, MMP7, MOB3B, MOCOS, MON2, MPP2, MPZL1, MPZL3, MRPL50, MTARC1, MTMR2, MTMR9, MTTP, MTURN, MUC13, MUCL3, MXD4, MYB, MYCT1, MYO1G, MYO3B, MYO5A, MYO7A, MYOCD, MYOM3, NAA38, NAA50, NAP1L1, NAPG, NAV3, NCAM2, NCF2, NDFIP2, NDUFA10, NDUFC2, NECAB2, NEDD4L, NEDD9, NEK10, NEK11, NEK9, NEMP1, NEURL3, NEUROD1, NEUROD4, NEXMIF, NF2, NFIA, NFIB, NFYB, NKD2, NLRP1, NMNAT2, NNT, NOL10, NOX5, NPHP1, NPLOC4, NPTX2, NR1D1, NR2E3, NR4A3, NR5A2, NRCAM, NRL, NRP1, NRSN1, NSG1, NT5DC1, NT5E, NUDT3, NUP188, NWD2, NYAP2, OASL, OBI1, OLFM1, OLFML1, OLR1, OPALIN, OR2AP1, OR2C1, OR4S1, OR7D4, OR8D2, ORC4, OSCP1, OSMR, OSTM1, OTUD1, OXNAD1, P2RY6, PACSIN1, PAFAH1B1, PAGE2, PAGE4, PAGE5, PANX1, PAPOLG, PARD3B, PARP8, PAX8, PCDH1, PCDH7, PCDHB15, PCED1B, PCGF3, PCK1, PCM1, PCSK1, PCSK6, PDCD6IP, PDCL2, PDE10A, PDE11A, PDE1A, PDE1B, PDE3A, PDE7A, PDE7B, PDGFRB, PDLIM7, PDPR, PDXK, PDZK1IP1, PGAP1, PGAP4, PHC3, PHKA1, PHLDA1, PHLDB2, PIEZO2, PIN4, PITPNM3, PKIG, PLA2G4F, PLAGL2, PLCB1, PLCL1, PLEKHA2, PLEKHA6, PLEKHB2, PLIN4, PLPPR4, PLSCR1, PNISR, PNMT, PNPT1, PODNL1, POLE, POLR1H, POMK, POU2AF1, POU2F2, POU4F1, PPIA, PPM1A, PPP1R14D, PPP1R1A, PPP1R1C, PPY, PRB4, PRDM8, PREPL, PRKAR1B, PRKCH, PRKG1, PRODH, PROKR2, PRRC1, PSAPL1, PSG1, PSG4, PSG6, PSG8, PSMG1, PTGER4, PTGS1, PTGS2, PTN, PTPA, PTPN4, PTPRE, PTPRR, PTX3, PYGO1, RAB11A, RAB11FIP1, RAB1A, RAB30, RAB39A, RAB8B, RAD17, RALBP1, RAPGEF3, RARRES2, RASSF9, RAVER2, RAX, RBBP8NL, RBM12, RBM17, RBMS3, RBPJ, RBPJL, REEP3, REG1A, RELB, RENBP, RERGL, RETREG3, RFC5, RFESD, RFPL3, RGS16, RGS17, RGS4, RGSL1, RHOV, RIC3, RIC8B, RIGI, RIIAD1, RIPOR3, RIPPLY2, RNASE1, RNASE2, RNASEH1, RNF175, RNF217, RNF220, RNF24, RNF38, RNF41, RP1L1, RPIA, RPL36A, RPP30, RPS3, RPS6KA5, RRM2, RRP15, RRP1B, RSPH1, RSPH3, RSPO3, RTKN2, RTP4, RUFY3, S1PR5, SALL2, SAMD15, SAMD3, SARDH, SCARB2, SCG5, SCLY, SCML2, SCN11A, SCN1B, SCN3A, SCN7A, SCN8A, SDAD1, SDK1, SDK2, SEC11C, SEC63, SELENOI, SEMA3A, SEMA5A, SEMA6D, SEPTIN3, SERPINA7, SERPINB5, SERPINB8, SERPINE2, SERPINI2, SERTAD4, SESN3, SF1, SFT2D2, SGCD, SGIP1, SGPL1, SGTB, SH2B3, SH2D1B, SH3TC2, SHC2, SHC4, SHF, SIDT2, SIKE1, SIN3A, SKP2, SLA2, SLAIN2, SLC10A1, SLC12A2, SLC12A3, SLC16A10, SLC16A14, SLC18B1, SLC1A3, SLC22A11, SLC23A1, SLC25A1, SLC25A21, SLC25A32, SLC30A5, SLC35G1, SLC37A2, SLC45A4, SLC46A1, SLC51B, SLC6A18, SLC6A9, SLC7A5, SLC7A7, SLC7A8, SLC9B1, SLC9B2, SLC9C2, SLCO4C1, SLF1, SLFN5, SLK, SMARCE1, SMOC2, SNCA, SNX18, SOD2, SORCS3, SPAG11B, SPANXA1, SPANXB1, SPANXD, SPATA12, SPATA4, SPDYE3, SPG11, SPINK5, SPINK6, SPOCD1, SPOPL, SPRY4, SPTLC2, SRCIN1, SRI, SRPRA, SRPX2, SRRM4, SRSF1, SSTR2, SSX2IP, SSX5, ST8SIA5, STAB1, STAC2, STAMBP, STAR, STARD6, STAT4, STAU2, STK4, STMN3, STON1, STRN, SUB1, SUCNR1, SUFU, SUGCT, SUGT1, SULT1C2, SULT2B1, SUPT7L, SYCE3, SYNPO, TAC1, TAS2R19, TBC1D1, TBC1D20, TBC1D21, TBC1D22A, TBPL1, TC2N, TCF3, TCHH, TDRD12, TEX26, TFDP2, TFPI, TGFA, TGFBRAP1, TGM1, TGM7, TGOLN2, THRA, TIA1, TIGD7, TIMM50, TIPE3, TLCD3A, TLR6, TLX1, TM4SF19, TM4SF4, TMC7, TMED3, TMEM132A, TMEM154, TMEM171, TMEM196, TMEM237, TMEM248, TMEM26, TMEM265, TMEM266, TMEM39A, TMEM81, TMPO, TMPRSS6, TMSB4X, TMT1A, TMX4, TNFAIP3, TNFRSF10B, TNFRSF17, TNFSF18, TNNC1, TNP2, TNRC18, TNRC6A, TOGARAM2, TPPP3, TPRG1L, TRANK1, TRDN, TRIB1, TRIM13, TRIM40, TRIM59, TRIM62, TRIM63, TRIR, TRPC6, TSC22D1, TSEN15, TSKU, TSNAXIP1, TSPAN2, TSPAN33, TSPAN9, TSSK1B, TTBK2, TTC33, TTC5, TTC7A, TTF2, TUBAL3, TULP4, TXNDC5, TXNRD2, UBASH3B, UBD, UBE2D4, UBE2H, UBE2L3, UBE2N, UBE2T, UBFD1, UBL4B, UGT1A6, UNC5C, UQCC6, USF3, USH1C, USP14, USP29, USP36, USP43, USP47, USP7, UTY, VANGL1, VAV3, VEPH1, VGLL3, VIPR2, VIT, VTA1, VWF, WDCP, WDHD1, WDR1, WDR13, WDR19, WDR25, WDR36, WDR83OS, WFDC10B, WFDC3, WFIKKN2, WIPF1, WNT8B, WWTR1, XG, XIRP2, XK, XRRA1, ZBTB20, ZBTB32, ZC3H12D, ZCCHC14, ZCCHC24, ZEB2, ZFHX2, ZFP14, ZIK1, ZMYND10, ZNF148, ZNF16, ZNF214, ZNF256, ZNF431, ZNF541, ZNF618, ZNF678, ZNF706, ZNF736, ZNF75D, ZNF790, ZNF791, ZNF93, ZRANB1, ZRANB3
